Source: Rummagene, which extracts columns of genes from supplementary tables. Genes are given as human symbols even where the study used another organism, and not in the table's order.

Genes (161): ACVR1, ACVR1C, ACVR2A, AKT3, ALB, ANAPC2, ANKFY1, ANKK1, AREL1, ASB17, ATG12, ATM, ATR, ATXN3, BAP1, BCKDK, BPTF, BRCA1, BRDT, CAMK2A, CBLL1, CDC27, CDK7, CDKL2, CDKL5, CNP, COPS6, CRABP2, CSNK1A1, DDR1, DGKG, DLG4, DTX4, DUSP11, EGFR, ERCC8, FBXL13, FBXL5, FBXO2, FBXW5, FBXW7, FGFR1, FGFR4, FGG, FYN, GPN1, GRK2, HSP90B1, IKBKB, IRAK4, KBTBD11, KCND2, KDM2A, KDM2B, KLHL11, KLHL29, KLHL32, KLHL42, LCK, LTK, MAGI1, MAP3K1, MAP3K2, MAP3K20, MAPK13, MAPK15, MAPK6, MAPKAPK5, MASTL, MLH3, MPP4, MTF2, MYO3A, MYSM1, NCOA3, NEK11, NEK9, NR4A1, OXSR1, PCK1, PFKFB1, PFKFB2, PHF7, PHKB, PIM2, PJA1, PKLR, PPEF1, PPEF2, PRKAA2, PRKDC, PSKH2, PTEN, PTK6, PTPN5, PTPRU, RAD23B, RB1, RNF125, RNF135, RNF150, RNF167, RNF170, RNGTT, ROCK1, ROR2, ROS1, RPS2, RPS6KC1, SAE1, SCYL3, SENP3, SH3RF2, SMG1, SNRK, SOCS7, SRMS, STAM2, STK10, STK16, STK35, TDRD3, TESK1, TJP2, TK2, TNNI3K, TPTE2, TRIM25, TRIM49, TRIM52, TRIM8, TWF1, UBA1, UBAC2, UBE2C, UBE2D3, UBE2R2, UBQLN2, UBXN4, UCKL1, UHRF1, ULK2, USP10, USP24, USP25, USP29, USP40, USP7, UTP20, VHL, VPS11, VRK2, WEE1, WNK2, WSB2, WWP2, ZBTB10, ZBTB16, ZBTB44, ZBTB47, ZNF354A
Column: supp_31.19.1933_Supplemental_Tables_A35.xlsx-Table_S1-Unnamed_1
Caption: Supplemental Material

Genes (345): AASDH, ABCB5, ABCC11, ABHD6, ABTB3, ACOX2, ACSS3, ACTR1B, ADNP, AKIRIN2, AKNAD1, ALX1, ANKRD13A, ANO3, ANO4, ANXA5, APLP1, APOA2, APPBP2, ARHGAP22, ARHGEF9, ARL5A, ASB9, ASH2L, ASMTL, ATP11C, ATP5F1C, AXDND1, BCL2L13, BCLAF3, BCR, BEGAIN, BET1, BIRC3, BTN3A3, BTNL2, C4orf33, C5orf22, C9orf85, CAMK2N1, CAPSL, CASP2, CASP5, CCBE1, CCDC13, CCDC136, CCDC144A, CCDC190, CCDC66, CD4, CDH9, CDKN1A, CDKN2C, CDR2L, CERS6, CETP, CFAP74, CFAP91, CHCHD3, CHST4, CIAO1, CKMT1A, CMTM6, CNPY1, COG7, COL4A3, COX6C, CPXCR1, CRIPTO3, CRKL, CRLF3, CTIF, CTSC, CXCL5, CXCL6, DCBLD1, DDA1, DDO, DDX3Y, DEFB118, DEFB123, DENND4C, DHTKD1, DHX57, DLGAP5, DNAI3, DPYD, DQX1, EBAG9, ECM2, EEA1, EEIG2, EIF1, EIF2AK2, EIF4ENIF1, EN2, EPAS1, ESR1, ETV1, EWSR1, F8, FAM120A, FAM131A, FASTKD5, FBXO16, FBXO38, FBXW11, FCRL1, FCRLB, FGF23, FGF5, FGF7, FHL5, FLT1, FMNL3, FMR1, FOXD2, FRG1, FRMPD4, FUT9, FYB1, GAB1, GABRG2, GALNS, GARIN3, GBGT1, GGA3, GLE1, GMIP, GOT1L1, GPR156, GPR33, GPR63, GPR75, GPS1, GRIN2B, GRIN2C, GULP1, GYPA, H2AZ1, H3C6, HAS2, HEATR9, HIF1A, HMGCLL1, HNRNPH3, HOGA1, HSD17B12, HSPA5, IDH3B, IFNGR1, IFT74, IL3RA, ILF3, IWS1, KARS1, KBTBD3, KCNH3, KCNJ16, KCTD8, KDM5B, KIAA1549L, KIF2B, KLC4, KLHL18, KLHL5, KNL1, LDLRAD3, LDLRAD4, LECT2, LEO1, LGALS13, LHFPL2, LIG3, LIMK2, LMX1B, LNX2, LONRF2, LRRC19, LSM12, MAF, MARK4, MATN2, MDM4, MDP1, MED1, MEP1B, METTL22, METTL25B, MGST1, MID1, MIS12, MOGAT1, MRE11, MRPL37, MTFR2, MTHFD2, MUL1, MUSK, MYOC, NDN, NEFH, NIPSNAP2, NKAIN3, NME8, NR3C2, OGA, OR3A1, OR52I1, OR7G1, OR8K3, OXCT1, PADI2, PARN, PCCB, PDE9A, PDHA1, PDHB, PFKFB1, PHYHIPL, PLA2G4C, PLEK, PON3, PPA1, PPHLN1, PPIC, PPM1G, PPP1R13B, PPP4R3A, PPP4R4, PRKCI, PROM1, PTBP2, PTPRC, PTPRM, PUS7L, QKI, QPCT, RAB2A, RAB5B, RAD21, RASGEF1B, RAVER2, RBM12, RHO, RNF103, RNF2, RNF26, RNPC3, ROPN1, RORB, RPRD1B, RRP9, RSPH4A, RSPO3, RUNDC3B, SAP30, SARAF, SARM1, SAXO1, SCAF8, SEC23A, SEC31A, SERPINB11, SERPINB8, SHMT1, SLC12A1, SLC13A1, SLC17A3, SLC25A14, SLC35A1, SLC36A4, SLC38A1, SLITRK2, SNPH, SNTB2, SNX11, SNX7, SPATA17, SPATA6, SPIN1, SPPL2B, SPRTN, SPRYD7, SPTSSA, SRL, STBD1, STEAP1, SUGCT, TAF6, TAMALIN, TBC1D15, TGM5, THADA, THAP6, THSD7A, TICRR, TLCD5, TMED3, TMEM107, TMEM154, TMEM178A, TMEM45A, TMEM67, TMEM87B, TMEM9B, TMSB4X, TNFSF18, TPRX1, TRA, TROAP, TRPM7, TULP2, TWF1, TXNDC8, TYW3, UBE2D2, UBE2V2, UBQLN4, UBXN7, UPRT, USP13, VASP, VN1R5, WDR3, WDR36, WDR59, WDSUB1, ZBTB10, ZC3HAV1L, ZDHHC21, ZKSCAN7, ZMYM5, ZNF18, ZNF200, ZNF25, ZNF277, ZNF287, ZNF532, ZNF649, ZNF764, ZNF786, ZPBP2, ZSCAN26, ZSWIM7
Column: supp_31.19.1933_Supplemental_Tables_A35.xlsx-Table_S2-Unnamed_1
Caption: Supplemental Material

Genes (113): ACVR1C, ALB, ANAPC7, ASB5, ATG3, ATM, ATR, BCL10, BCL6, BRCA1, BRDT, CDC23, CDC34, CDC42BPB, CDK13, CDK14, CDK9, CDKL2, CDKN1A, CDKN2A, COPS3, COPS8, CUEDC1, CUL7, DCUN1D3, DLG4, DLL1, EPHB3, F3, FANCL, FBXL5, FBXO11, FBXO24, FBXW10, FGFR4, FLT1, FZD9, HERC4, HIPK4, HLTF, HMGB1, JADE2, KCNA2, KCNG3, KCTD18, KLHL27, KLHL28, KLHL3, KLHL32, KLHL41, KLHL42, LCK, LIMK2, MAP3K14, MAPK14, MELK, MKNK2, NEDD4L, NME7, NSFL1C, PCGF3, PCK1, PI3, PI4KA, PJA2, PKN2, PLK1, PPP4R2, PRKAA2, PRKDC, PSMB2, PSMC6, PTEN, PTP4A2, PTPN5, RAD18, RAD23B, RAG1, RNF103, RNF125, RNF17, RNF41, RNF5, RNF7, RNGTT, SNRK, SUMO2, SYTL4, TDRD3, TFRC, TGFBR2, TP53, TP53RK, TPT1, TRIM5, TRIM65, TRIM8, TRIP12, TTC3, UBA2, UBE3A, UBQLN2, UHRF1, USP1, USP22, USP28, USP29, USP33, USP34, UTP20, WSB2, ZBTB10, ZNRF3
Column: supp_31.19.1933_Supplemental_Tables_A35.xlsx-Table_S3-Unnamed_1
Caption: Supplemental Material

Genes (765): AAR2, ABCA12, ABCD2, ABHD12B, ABHD6, ACKR5, ACP2, ACSL4, ACTR2, ACTR8, ADAM19, ADAMTS18, ADCY7, ADGRF4, ADORA1, ADRA2C, AGA, AGTR1, AHR, AKR1A1, ALB, ALG12, ALG13, ANGPT2, ANKDD1A, ANKHD1, ANXA2R, AOPEP, APEX2, ARF3, ARGFX, ARHGAP17, ARHGAP19, ARHGEF28, ARID4B, ARL11, ARL5A, ARL9, ARMCX5, ARV1, ASIC1, ATG2B, ATMIN, ATP1B4, ATP5MK, ATP5PB, ATP5PD, ATP6V1C1, ATP6V1G3, ATP8A1, ATXN7L1, B4GALNT4, B4GALT4, BAG2, BANK1, BCL2L11, BLTP3A, BMPR1A, BNC2, BNIP3, BOLA3, BPNT2, BRD2, BRD7, BRI3BP, BST1, BTBD8, BTRC, BUB1B, C11orf65, C12orf56, C19orf12, C2orf42, C8orf33, C9orf57, CA13, CACNA1C, CACYBP, CAPN5, CCDC172, CCDC190, CCDC73, CCIN, CCL4, CCNG1, CCNK, CD4, CD53, CD69, CD83, CDC5L, CDH10, CDK13, CDK19, CDKN1A, CEACAM1, CENPI, CENPM, CFAP74, CHD1, CHD8, CHM, CHMP5, CHN1, CHRNB4, CHST11, CIAPIN1, CISD1, CKAP2, CLDN22, CLEC5A, CLIC2, CLPTM1, CMTM4, CNBD1, CNOT6L, CNTLN, COA1, COG6, COL21A1, COL4A4, COX4I2, COX6A1, COX7B, COX8A, CPLX1, CPLX2, CPT2, CRISPLD2, CRLF2, CSGALNACT2, CSK, CSRNP3, CST7, CSTA, CTLA4, CTNNBL1, CTRC, CUX2, CWC27, CWF19L1, CXCL14, CXCL9, CYB561, CYB5A, CYB5R4, CYP24A1, CYP2C18, CYP4A11, CYP7A1, DARS2, DBR1, DCAF5, DCANP1, DCBLD1, DEFB107A, DEK, DERA, DFFB, DGKH, DHDDS, DHTKD1, DLX3, DMBT1, DMRT3, DNAAF2, DNAJC10, DNAJC28, DNAJC3, DNER, DOCK10, DPCD, DRD3, DTNB, DUSP1, DUSP3, DYNLT2, EDIL3, EFCAB14, EGR2, EIF2AK2, EIF2AK4, EIF2B1, EIF5A, ELAVL3, ELF1, ELL, ELMOD2, ELP2, EMB, EML5, EMP2, EMX2, ENTPD5, EPB41L2, EPB41L4B, EPHX3, ERAL1, ERCC6L, ERLIN1, ERMAP, ETV1, ETV7, EVI5, EXOC5, EXOC8, EXOG, EXT2, EYA3, FABP2, FAF1, FAM117B, FAM199X, FAT4, FBXO11, FBXO15, FBXO21, FBXO31, FBXW10B, FCHSD1, FCN2, FCRL5, FEZ2, FGF23, FGF7, FKBP1A, FKBP4, FKBP9, FLACC1, FLNA, FLT1, FMN1, FNDC3B, FNIP1, FNTB, FRMPD4, FSCB, FSTL1, GABRB3, GALK2, GALP, GARIN6, GAS2, GATA2, GATAD2B, GBA3, GBP1, GCM1, GEM, GFRAL, GHRHR, GINS2, GK3, GLMN, GLYATL2, GNB4, GNG4, GNGT2, GOLGA7, GP2, GPAT4, GPATCH8, GPD1L, GPR37, GPRASP3, GPRC6A, GRHL3, GRIK3, GRSF1, GSE1, GSTCD, GTF2H3, GTF2IRD2, GTF3C2, H4C7, HACL1, HAGH, HAL, HAP1, HAPSTR1, HBA2, HBZ, HDC, HEATR5A, HECTD4, HELQ, HEMK1, HLF, HMGCR, HMGCS2, HNMT, HNRNPA1, HNRNPH3, HNRNPLL, HOOK3, HOXA2, HPCAL4, HPRT1, HS3ST3B1, HS3ST4, HS3ST5, HSD11B1L, HSD17B2, HSD17B6, HSD17B7, HSDL1, HSH2D, HSPA6, HTRA2, IDH3A, IFI27L1, IFI27L2, IFT88, IL33, IL33R, IL36B, ILF3, IMMP2L, INA, INPP5A, INPP5D, IRAK4, IRX5, ITIH2, ITPR2, JAK1, JAM3, JMJD1C, KCNA10, KCNJ14, KCNK2, KCNS2, KIF24, KIF25, KIF2B, KIFAP3, KIFC3, KIR2DS1, KIR2DS4, KIT, KLF9, KLHL27, KPNA2, KRT82, LACRT, LAMB2, LAMP5, LARP1, LARP1B, LATS2, LEFTY1, LGALS3BP, LGTN, LIMD1, LIPK, LMOD2, LONRF3, LPIN1, LRAT, LRATD1, LRP1B, LRRC49, LRRC58, LRRC8E, LRRN3, LRRTM4, LUZP1, LYRM1, LYRM4, LYZL6, MAF, MAGEC1, MANSC1, MAP2K5, MAP4, MAP7, MAPK8, MCAM, MCL1, MCM6, MDP1, MED13L, MEP1B, MFNG, MGAM, MGST3, MLLT1, MLLT6, MLYCD, MPZL3, MR1, MRAP2, MRE11, MRPL50, MRPL55, MRTFA, MS4A5, MS4A7, MTARC1, MTERF1, MTF2, MTFR1L, MTFR2, MUC17, MYEF2, MYF6, MYL1, MYO9B, NAA15, NAGLU, NAIP, NANS, NCK1, NDNF, NDUFA1, NEGR1, NEMF, NIFK, NLGN1, NLGN3, NLRC4, NLRP8, NPR3, NPRL3, NR0B2, NRAS, NRBP1, NRCAM, NRIP3, NRSN1, NSFL1C, NSUN7, NT5DC2, NT5DC3, NTRK1, NUDT4, NYAP1, OAS1, OLA1, OLFM2, OPTN, OR12D3, OR14J1, OR1J1, OR1S2, OR2W1, OR4E2, OR4K1, OR4P4, OR51E1, OR51T1, OR5B17, OR6T1, OR8D2, OR8I2, OR8U1, OR9G4, ORMDL1, OSMR, OSTC, OTUD7B, P2RY13, P4HA2, PAGE1, PAK1IP1, PALD1, PAMR1, PANX1, PARD3B, PARN, PARPBP, PAX2, PBRM1, PCDH18, PCDHGB7, PCSK5, PDCD1LG2, PDE1B, PDE4B, PDE4DIP, PDHB, PDHX, PDLIM3, PDLIM5, PDSS2, PDXK, PDXP, PGAP6, PGBD3, PGF, PGM2, PGM5, PHKA1, PI4KA, PIAS1, PIGA, PIGV, PIK3AP1, PIK3R2, PIP4P2, PIP5K1C, PIWIL2, PKIB, PLAT, PLCB4, PLEKHA5, PLK1, PLLP, PLOD2, PLOD3, PLXNB2, PNLIP, PNPLA7, POGK, POLE, POLR3F, POT1, POU4F2, PPIF, PPIL1, PPM1F, PPP1R10, PPP2R5A, PPP3CA, PRAMEF1, PRF1, PRKD1, PRL, PROM1, PRPS1, PRRG1, PSD2, PSME3IP1, PTCHD3, PTEN, PTP4A2, PTPN2, PTPN22, PTPN9, PXYLP1, RAB11B, RAB15, RAB21, RAB8A, RABGAP1, RAD21, RAD51AP1, RAD54L, RAI14, RAI2, RALA, RALGAPB, RALYL, RAP2C, RARB, RASGEF1A, RASL11B, RBL1, RBM14, RBM3, RBM38, RBM6, RBPMS, RELN, REPS2, RFC5, RFTN2, RHAG, RHOBTB1, RIC8B, RIF1, RIOX2, RNASET2, RND2, RND3, RNF215, RP1L1, RPH3AL, RPL27A, RPL35A, RSBN1, RSPH1, RUFY2, RUMY2, SAG, SAMD10, SAMD3, SC5D, SCMH1, SCML4, SDHAF2, SDHD, SEC31A, SELENOP, SELENOT, SEMA3A, SEMA3B, SEMA6A, SENP2, SENP7, SEPSECS, SERINC3, SFRP4, SH2D4A, SH3BGRL, SLC14A1, SLC15A4, SLC16A12, SLC17A1, SLC22A15, SLC24A3, SLC25A41, SLC30A7, SLC35E2B, SLC40A1, SLC41A2, SLC44A5, SLC4A5, SLITRK3, SLX4, SMU1, SNAP91, SNCAIP, SNRK, SNTA1, SNX10, SOS2, SPIN2A, SPO11, SPOCK1, SQOR, SRL, SRP68, STARD6, STIP1, STK32C, STKLD1, STOM, STX5, STX7, STXBP4, SUMF2, SV2C, SWAP70, SYCE1, SYPL1, SYT1, SYT17, SYTL4, TAAR1, TAAR6, TAF11, TASP1, TBC1D24, TBP, TBR1, TCL1B, TCN2, TECRL, TENM2, TEPSIN, TESK1, TET2, TFB1M, TGFB1, TGFBR1, THAP1, THPO, THRB, TIFA, TIMM9, TIPRL, TLR7, TMC4, TMEM143, TMEM165, TMEM167B, TMEM196, TMPRSS2, TMTC4, TNFRSF11A, TNFRSF17, TOP2B, TP63, TPI1, TRAF2, TRD, TRHDE, TRIM52, TRIM65, TRIR, TRPC7, TRPV1, TSLIG3C, TTC7B, TTLL3, TXNDC8, TXNL4B, UBAP1, UBE2L3, UBE2S, UBTD2, UCHL5, UHMK1, ULK4, USP28, USP29, VAMP3, VANGL2, VAPA, VENTX, VGLL3, VIP, VPS26A, VSIR, VWF, WDR17, WDR93, WSB1, WT1, XIAP, XRCC4, XRCC5, YBX2, YPEL2, YPEL4, YTHDF1, ZBED1, ZBTB1, ZBTB11, ZDHHC11, ZDHHC15, ZFAT, ZIK1, ZKSCAN2, ZNF12, ZNF157, ZNF180, ZNF197, ZNF22, ZNF223, ZNF256, ZNF264, ZNF282, ZNF285, ZNF286A, ZNF32, ZNF345, ZNF366, ZNF396, ZNF416, ZNF444, ZNF451, ZNF461, ZNF558, ZNF563, ZNF583, ZNF584, ZNF611, ZNF764, ZNF785, ZNF791, ZP2, ZPBP2, ZRANB2
Column: supp_31.19.1933_Supplemental_Tables_A35.xlsx-Table_S4-Unnamed_1
Caption: Supplemental Material

Genes (116): ACVR2A, ALPK1, ARPC5, ASB17, ATG3, BCAS1, BIRC6, BPTF, BRDT, BTRC, CBLL1, CCNB1, CCNF, CDC42BPA, CDC42BPB, CDC42EP3, CDKN1A, CLK1, CMPK1, COL17A1, CPNE3, DZIP3, EGFR, EPHA3, FBXO16, FBXO34, FBXO8, FBXW10, GJA1, H1-0, HECTD2, HOXB6, HPRT1, HSP90AB1, IBTK, INPP5D, IRAK1, KBTBD3, KCNA3, KDR, KLHL10, KLHL22, KLHL41, LCK, LIF, MAP3K3, MAP3K4, MARK4, MINK1, MMP3, MRPL49, MYO3A, NDUFA6, NR4A1, NSD3, NUDT5, OBSCN, PDCD4, PFKM, PFN1, PIK3CD, PIM1, PINK1, PJA2, PLK1, PLK3, PPM1K, PPP1R15B, PRKX, PRPF8, PSMD1, PSMD11, PSMD3, PTPN21, RAP2A, RCHY1, RFPL2, RNF130, RNF168, RNF180, RNF41, RNF43, RNGTT, SENP6, SSTR2, STK33, STK4, SUMO3, SYNJ1, TAB3, TACSTD2, TBC1D1, TNRC6C, TP53, TRIM39, TRIM65, TXK, TYMS, UBA1, UBA3, UBD, UBE2Z, UBE4A, UBQLN3, USP24, USP25, USP28, USP33, USP4, USP8, WNT2, WWP1, YWHAE, ZBTB25, ZBTB7A, ZNF354A
Column: supp_31.19.1933_Supplemental_Tables_A35.xlsx-Table_S5-Unnamed_1
Caption: Supplemental Material

Genes (119): ACVR1, ANKFY1, ASB2, BRDT, BTRC, CCNB1, CDC14B, CDC20, CDC26, CDC27, CDH15, CDK16, CDK9, CDKN1A, CEACAM4, CHD4, COL9A3, CSNK1A1, CTSZ, CYP17A1, DDR2, DLG3, DUSP19, EHBP1L1, EPHA7, EPHA8, EPN3, EPOR, ERN1, FADD, FASTK, FBXO9, FBXW10, FGF20, FGF7, FGFR1, FLT1, FYN, GLI2, GTF2E2, HECW1, HGS, KCNA10, KCNG3, KLHL29, KLHL41, KLK3, MAP3K19, MAP4K4, MAPKAPK5, MAS1, MCC, MLLT10, MORC1, NCOA3, NR4A1, PAM, PFKM, PHACTR4, PIK3CD, PIM1, PINK1, PLPP3, PNMA3, PPP3CB, PRKCQ, PRKG1, PSMC1, PSMC2, PSMC5, PSMD10, PSMD2, PSMD5, PTGFR, PTN, PTPN5, PTPRK, RB1, RBBP6, RNF121, RNF166, RNF170, RNF38, RPS6KA6, RPS6KL1, SENP6, SLC13A4, SLC4A1, SLN, SMURF2, SPEG, SPOCK1, TAB3, TBC1D1, TGFBR1, TNFRSF10B, TNFRSF1B, TNFRSF4, TNRC6C, TP53, TRIM63, TRIM65, TRIP12, UBAP2, UBE2Z, UBE3C, UBE4A, UBQLN2, UCHL5, USP28, USP33, USP44, WASF2, ZBTB21, ZBTB24, ZBTB4, ZBTB41, ZBTB7A, ZNF354A
Column: supp_31.19.1933_Supplemental_Tables_A35.xlsx-Table_S6-Unnamed_1
Caption: Supplemental Material

Genes (857): ABCG4, ABCG8, ACACB, ACCS, ACOT9, ACSM2A, ACTRT1, ADA, ADAM10, ADAM23, ADAMTS6, ADAMTSL1, ADARB1, ADCY1, ADCY7, ADGRF5, ADGRL3, ADIPOR2, ADNP2, ADORA3, AFAP1, AFF2, AFF3, AGA, AGFG2, AGO2, AGO4, AHCYL1, AIRIM, AK2, AKAP17A, AKR1B1, AKR1D1, ALG12, AMD1, AMMECR1, AMN1, ANAPC13, ANGPTL1, ANKRD33, ANKRD34B, ANKRD44, ANO2, ANXA6, AOX1, APC2, APRT, ARF3, ARFGEF1, ARFGEF3, ARG1, ARHGAP44, ARHGEF18, ARHGEF2, ARHGEF28, ARHGEF3, ARPP19, ARRDC4, ASB12, ASCC3, ASCL4, ASRGL1, ATG3, ATP1B4, ATP5MC3, ATP5PF, ATP6AP1, ATP6V0A2, ATP6V0A4, ATP6V1G3, ATXN2, BACE1, BAG4, BAZ1B, BDP1, BEND7, BLMH, BLTP1, BMAL2, BMPER, BPTF, BRDT, BRK1, BTBD2, BTBD3, BTBD8, BTBD9, BTF3, C10orf88, C12orf60, C16orf82, C19orf18, C1QBP, C1QTNF2, C1QTNF3, C1orf162, C1orf174, C1orf210, C3AR1, C4BPA, CABCOCO1, CABLES1, CACNA1G, CACNA1H, CAPN10, CAPN9, CASD1, CASZ1, CATSPERB, CBS, CBY1, CCDC122, CCDC144A, CCDC198, CCDC27, CCDC8, CCDC92, CCN1, CCN6, CCNG2, CCNT2, CD160, CD1A, CD27, CD302, CD68, CDC14A, CDC27, CDC42BPB, CDCA7L, CDH10, CDHR2, CDK20, CDKN1A, CDKN2B, CDY1, CENPI, CEP135, CEP350, CEP57L1, CFAP100, CFAP161, CFAP47, CFAP52, CFAP58, CGA, CHD1, CHD8, CHD9, CHL1, CHRM3, CHRNB2, CHST1, CIAO3, CLDN22, CLTC, CLTCL1, CMKLR1, CNEP1R1, CNGA1, CNN3, CNOT4, CNOT9, CNPY4, CNTNAP5, COA1, COLQ, CORIN, COX10, COX20, COX7A2, CPAP, CPEB1, CPSF2, CPT2, CRIM1, CRTC2, CRY1, CRYGA, CSF2, CT83, CTDSPL, CTH, CTSZ, CWC27, CXCR3, CYCS, CYP11A1, CYP17A1, CYP26A1, CYP2R1, CYP39A1, DAAM1, DAD1, DAP, DCAF12, DCANP1, DDX50, DDX54, DEFA5, DEFB106A, DENND11, DERA, DFFA, DGKD, DGKE, DGKK, DHFR, DHX9, DLG2, DLL1, DNAH11, DNAH17, DNAH2, DNAH8, DNAI3, DNAJC19, DNER, DNHD1, DOCK10, DOHH, DORIP1, DPY19L2, DUSP1, DYNC2H1, DYNLT5, EDAR, EDN3, EFCAB14, EFCAB6, EID2B, EIF3J, ELK3, ELK4, ELMOD2, EMC6, ENTREP1, EPHA4, ERBIN, ERCC1, ERCC6, ERH, ESRRA, ETFRF1, ETNPPL, ETV1, EVA1C, EXOG, F2RL1, FAM151B, FAM161B, FAM76B, FAM81B, FAT2, FBXL6, FBXO15, FBXO16, FBXO22, FBXO32, FBXO4, FBXO9, FBXW10B, FBXW11, FBXW7, FCER1G, FCGR2B, FCN2, FCRL1, FECH, FEZ2, FGF10, FGF13, FHIT, FLAD1, FLRT3, FMO5, FREM1, FRYL, FSHB, FUBP3, G6PC1, GABRA5, GABRA6, GABRQ, GALC, GALNTL5, GAS2, GATA6, GBP4, GDNF, GGA2, GGCX, GGPS1, GGT7, GHRHR, GID4, GINS2, GJA5, GJA9, GLG1, GLI3, GLRB, GLT8D1, GMEB2, GMIP, GNG2, GNG3, GNG4, GNGT1, GNPDA2, GOLGA6B, GOLGA7, GP2, GPALPP1, GPATCH8, GPC5, GPR156, GPR63, GPRIN3, GRIA2, GRIK1, GRM7, GSDME, GSE1, GSK3B, GSKIP, GSTA3, GSTK1, GSTM1, GTF2F1, GTPBP1, GUCY1A1, GUCY1A2, H1-4, H2BC1, H3-3B, HACD4, HAP1, HDDC2, HDGFL1, HDHD2, HIGD1A, HIPK3, HIRIP3, HLA-DMB, HLF, HMGCLL1, HNF4G, HNRNPA1, HOXA11, HOXB6, HOXD10, HOXD3, HP, HRH1, HSD11B2, HSD17B2, HSPA8, HTR6, HYCC2, IFIT1, IFNAR1, IFT172, IGSF6, IKZF5, IL16, IL5RA, ILDR1, INPP5A, INSL4, INSM2, INTS1, INTS6, INVS, IPO8, IQGAP1, IRAK4, IREB2, IRF9, ITGB3, ITK, JARID2, JPT1, KATNBL1, KBTBD11, KCNH3, KCNJ16, KCNJ6, KCNK13, KCNS1, KCTD18, KHDRBS2, KIAA2013, KIF15, KIF18A, KIF3A, KIF6, KLHL13, KLHL24, KLHL27, KMT2C, KNDC1, KRABD3, KRT222, KRTAP19-1, KRTAP4-1, KYNU, LACC1, LAIR1, LAPTM4A, LAYN, LCE2B, LCLAT1, LCMT2, LDLRAD4, LENG1, LHFPL2, LIF, LIMD1, LINGO4, LLPH, LMAN1L, LMLN, LMOD2, LRAT, LRATD1, LRATD2, LRGUK, LRIG3, LRRC41, LRRC4C, LRRC8A, LRRC8B, LSM12, LTBP1, LUC7L2, LY75, LYPLA1, LYRM7, LZIC, LZTS1, M6PR, MAB21L1, MACIR, MAGEA2, MAGEB3, MAGEL2, MAP2K1, MAP4, MAP7D1, MAPK8, MARS2, MBD5, MBTD1, MBTPS2, MECOM, MEOX2, METAP1D, METTL21A, MGARP, MINK1, MMGT1, MMP20, MNT, MRGBP, MRPS24, MS4A3, MS4A6A, MT4, MTNR1A, MUC7, MYBPC3, MYEOV, MYH1, MYL10, MYO3A, MYO9A, MYOM2, NACC1, NAMPT, NBPF3, NCAM2, NCOA3, NDRG4, NDST1, NDUFA3, NECAB3, NEFM, NEMP1, NES, NGEF, NIN, NKD1, NLGN1, NLGN4Y, NLRC5, NOM1, NOTCH2, NPNT, NR2E1, NR3C2, NSD3, NSUN6, NUDT11, NUFIP1, NUP205, NXT1, OMD, OPALIN, OR13C4, OR13F1, OR1J4, OR4S2, OR52B2, OR5AN1, OR6C1, OR6C2, OR6T1, OR8K1, OR8U1, ORC6, OSMR, OTUD6B, OXER1, OXGR1, PARN, PBX4, PCDH17, PCGF3, PCID2, PCNX4, PCYOX1L, PDC, PDCD2L, PDCD4, PDE7A, PDGFC, PDGFD, PDIA3, PDXP, PDYN, PELO, PEX11B, PFDN4, PGAM2, PGAP6, PGBD3, PGPEP1, PGR, PHACTR4, PHF23, PHF7, PHKA1, PHOX2B, PIGA, PIGK, PIK3CD, PIK3R3, PIMREG, PINX1, PKD2L2, PKHD1, PKN2, PKP4, PLAA, PLAAT4, PLAU, PLCB1, PLCE1, PLCL2, PLEKHA1, PLK1, PLK2, PLOD2, POFUT1, POLR1D, POMC, PON3, PPARGC1A, PPAT, PPBP, PPIL2, PPIL3, PPIL4, PPIP5K2, PPM1K, PPP1R16A, PPP2R3A, PPP4R3C, PPY, PRDM16, PRKAA1, PRKAG1, PRKCI, PRTFDC1, PSMA7, PSMF1, PSTPIP2, PTEN, PTGR1, PTGS2, PTP4A1, PTPN2, PTPN9, PTPRF, PTS, PTX3, PUS1, PXDNL, PXMP4, QSOX1, RAB22A, RAB3GAP2, RAB9A, RAD51AP1, RAD52, RAE1, RAP2A, RAPGEF4, RARS2, RASSF9, RB1, RBM41, RDH16, REC8, RELCH, REPS2, RETSAT, REV1, RFC5, RFTN2, RGN, RGS4, RHCG, RHOBTB1, RHOXF1, RIBC1, RIF1, RNASE2, RNF125, RNF170, RNF180, RNF38, RNGTT, RP1, RP2, RPL36, RPL38, RPS6KA6, RRAGC, RRBP1, RRP1B, RSU1, RUFY2, RUVBL1, S1PR5, SAC3D1, SAMD10, SBK1, SC5D, SCN7A, SCN8A, SCRG1, SCRN1, SCUBE3, SCYL1, SDCBP, SELENOH, SELENOP, SELENOV, SERAC1, SERF2, SERINC5, SERPINC1, SEZ6L, SF1, SFRP5, SH3BP4, SH3PXD2B, SHC1, SI, SIDT2, SLAIN1, SLAIN2, SLAMF9, SLC10A3, SLC15A4, SLC16A12, SLC16A3, SLC17A8, SLC20A1, SLC22A10, SLC22A3, SLC25A11, SLC25A18, SLC26A3, SLC27A2, SLC33A1, SLC35D1, SLC35F5, SLC52A1, SLC6A18, SLC7A6, SMARCA5, SMPD3, SNPH, SNTB1, SOX5, SOX7, SP1, SPATA7, SPATC1, SPG21, SPOCK2, SQSTM1, ST3GAL5, ST6GALNAC1, ST6GALNAC3, STARD6, STAT5B, STK17A, STK32B, STRN3, STX5, STX8, SUMF2, SYN1, SYNJ2BP, SYPL2, SYT17, TAB1, TAB3, TACSTD2, TAF1A, TAF7, TAFA2, TAMALIN, TARBP1, TARS3, TAS2R3, TBC1D21, TBC1D4, TBCEL, TCP11L1, TDRD3, TEKTL1, TENT2, TENT4B, TENT5D, TG, TGFBR1, TIFA, TIMP2, TLE2, TLR6, TMC4, TMED5, TMEM102, TMEM126A, TMEM158, TMEM167A, TMEM168, TMEM179, TMEM183A, TMEM260, TMEM263, TMEM33, TMEM64, TMEM71, TMPRSS2, TMSB4X, TMT1A, TNFSF4, TNNI2, TNRC6B, TOP3A, TOR1AIP1, TOR2A, TP53, TPCN1, TPH1, TPRX1, TRAF3IP2, TRAPPC5, TRAPPC9, TRERF1, TRIM6, TRIM65, TRIOBP, TRIR, TRNT1, TRUB2, TSBP1, TSPAN7, TTLL3, TTN, TULP2, TUSC3, TXNDC17, UBAC2, UBE2E1, UBE2L3, UBE2Z, UBE4B, UBQLNL, UBR2, UGT1A1, UMPS, UQCRB, UQCRC1, URM1, USP28, USP42, USP8, UTP25, VANGL1, VAPA, VASP, VNN1, VNN2, VPS13A, VSNL1, WNK4, XIAP, XPNPEP1, XPO4, YES1, ZBTB10, ZBTB25, ZBTB32, ZBTB33, ZBTB35, ZBTB8A, ZDHHC11, ZDHHC22, ZEB1, ZFAND5, ZFR2, ZIC5, ZNF141, ZNF174, ZNF215, ZNF233, ZNF281, ZNF33B, ZNF347, ZNF365, ZNF407, ZNF502, ZNF525, ZNF543, ZNF695, ZNF804A, ZPBP2, ZRANB2, ZSCAN4, ZSWIM4
Column: supp_31.19.1933_Supplemental_Tables_A35.xlsx-Table_S7-Unnamed_1
Caption: Supplemental Material

Genes (46): AFF3, ARF3, BTRC, C10orf88, CABLES1, CENPI, CHST1, CPSF2, ELMOD2, FBXW10, GBP4, GNGT1, GRM7, GTPBP1, GUCY1A1, H1-4, INSM2, KIF15, KLHL41, MNT, NR4A1, NSUN6, OMD, PDCD4, PDGFC, PDXP, PIK3CD, PIM1, PLAAT4, PTGR1, PTPN2, RARS2, RNF121, SLAIN1, SMARCA5, TAB3, TGFBR1, TMEM64, TMT1A, TPCN1, TRIM65, UGT1A1, USP28, VAPA, VNN1, VRK1
Column: supp_31.19.1933_Supplemental_Tables_A35.xlsx-Table_S9-Table_S9_Gene_symbols_for_candidate_shRNAs_which_scored_positively_in_nutlin_resistance_multicolor_competition_assays_in_HMECs
Caption: Supplemental Material

Paper: PMC5710139 (part 1 of 3)
